Paper: PMC10845991
Source: Rummagene, which extracts columns of genes from supplementary tables. Genes are given as human symbols even where the study used another organism, and not in the table's order.

Column: sj-docx-1-cll-10.1177_09636897231218382.docx-0-Name
Genes (5): CCL7, CXCL8, IL1B, LAMA5, LRP1
